Gene lists read by software from the paper's tables and supplementary files (Rummagene). Names were converted to human gene symbols, whatever the organism studied; row order is not kept.

Genes (25): ABCA7 BECN1 BMPR2 CCDC116 CCDC66 CD200R1 FAM117B GINM1 HLA-DQA1 HLA-DQB1 HLA-DQB2 LATS1 LCLAT1 MLX NOD2 NUP43 PCMT1 PRKCQ PSMC3IP RETREG3 SLC22A5 SMAD4 STRN TASOR UBE2L3
Column: pgen.1008725.s023.xls-Supp_Table_10-Unnamed_5
Caption: **S10 Table**  Sentinel eQTL in LD (r2>0.8) with sentinel variants jointly associated with allergic disease age-of-onset and allergic-disease risk.(XLS)  Click here for additional data file

Genes (44): AAGAB ACTR1A ADAM15 BCL6 BLTP1 BORCS7 CAMK4 CCL20 EFEMP2 FOSL2 GSDMB HLA-C HLA-DPA1 HLA-DPB1 HLA-DQB1 IKZF3 IL18RAP IL33R IQGAP1 KIF3A NAB2 NFKB1 OASL ORMDL3 OVOL1 PIGN RPS26 SERPINB7 SLC67A2 SLC68A1 SMARCE1 SNX32 SPPL3 STAT6 SUFU SUOX TAPBP TLR1 TNFSF11 TNFSF4 TRIM8 TSLP WDR36 ZPBP2
Column: pgen.1008725.s022.xls-Supp_Table_9-Unnamed_5
Caption: **S9 Table**  Sentinel eQTL in LD (r2>0.5) with sentinel variants associated with allergic disease age-of-onset.(XLS)  Click here for additional data file

Genes (13): CCDC66 CD200R1 EFNA1 FLG GSDMB HLA-DQA1 MLX NOD2 SH2B3 TASOR TLR1 TNFRSF14 YDJC
Column: pgen.1008725.s024.xls-Supp_Table_11-Unnamed_5
Caption: **S11 Table**  Non-synonymous SNPs in LD (r2>0.8) with sentinel variants associated with allergic disease.(XLS)  Click here for additional data file

Paper: PMC7367489
